Paper: PMC7228095
Source: Rummagene, which extracts columns of genes from supplementary tables. Genes are given as human symbols even where the study used another organism, and not in the table's order.

Column: pone.0232146.s002.docx-0-Protein_name
Caption: were the yellow and the green ones. Proteins in both clusters are summarized in **S2 Table**  List of proteins contained in the most relevant clusters of the protein-protein interaction network of 388 downregulated genes in post-treatment versus pre-treatment actinic keratoses that responded to ingenol mebutate gel.(DOCX)  Click here for additional data file
Genes (50): BUB1 CCNB1 CCT3 CCT5 CCT7 CDC20 CDH3 CDKN3 CENPN CKS2 CNN2 CSTA DLGAP5 DSC2 DSG3 ECT2 ESCO2 HPSE IVL JUP KIF18A KIF20A KIF23 LCN2 MKI67 NCAPG NCAPH NDC80 PI3 PIP5K1A PLK1 PLK2 PRC1 PSMA6 PSMD11 PSME3 PTTG1 RPTN RRM2 SLPI SPRR1A SPRR1B SPRR2A SPRR2B SPRR2D SPRR2E SPRR2F SPRR2G SPRR3 TCN1

Column: pone.0232146.s009.xlsx-Responders-Symbol
Caption: downregulated and upregulated genes represented with Venn diagrams are presented in S1 Appendix and **S2**  (XLSX)  Click here for additional data file
Genes (61): ABCB5 ABI3BP ACKR4 ADH1B AGTR1 AKAP12 AMY1C AMY2B ANGPTL1 ANKRD36 ANKRD36C BLID CA3 CCDC80 CD34 CFH CHIT1 CILP CLEC2A COL12A1 COL14A1 COL1A2 DLG2 DPT ECM2 EDIL3 EMCN EMX2 FAM171B FAT4 FHL1 GIPC2 GSTA3 IGFBP5 LIFR LOX LRRC17 MAMDC2 MMRN1 MRGPRD MSMB MYL1 NOVA1 OGN OMD PAGE2 PDE4DIP PDGFRL PRELP RUFY3 SMARCA2 SPARCL1 SVEP1 TAFA2 TBX15 TIMP3 TMEM200A TNMD TTN ZBTB20 ZFPM2

Column: pone.0232146.s009.xlsx-non_Responders-Symbol
Caption: downregulated and upregulated genes represented with Venn diagrams are presented in S1 Appendix and **S2**  (XLSX)  Click here for additional data file
Genes (59): ADAM12 AMPD1 CAPN6 CD180 CD22 CD79A CEACAM5 CEACAM6 CHRNB4 CLDN10 COL1A1 CTXN2 DCD DLEC1 DSC2 F2RL2 FCMR FDCSP FGF10 GABRP GAGE12D GAGE12G GAGE12H GPR65 GRIA2 IGLL5 INHBA ITGA8 JCHAIN KCNK5 MMP7 MMP9 MUC7 NCAM1 NETO2 NLRP11 OR10C1 PCP4 PI15 PIGR PIP PLAC8 PROM1 SAA1 SAA2 SCGB1D2 SCGB2A2 SCIMP SIRPG SLAMF7 SLC26A4 SLC30A10 SLC34A2 SPP1 SPX SRGN TLR10 TRIM73 VSNL1

Column: pone.0232146.s008.xlsx-Responders-Symbol
Caption: lists of both downregulated and upregulated genes represented with Venn diagrams are presented in **S1 Appendix**  (XLSX)  Click here for additional data file
Genes (381): A2ML1 ABCE1 ADAM23 ADIPOR1 AKR1B10 AKR1B15 ALYREF ANLN ANXA1 ANXA3 APEX1 AREG ARPC2 B3GNT5 BID BMAL2 BNC1 BPGM BRIX1 BUB1 C1QBP CA2 CAMKMT CASP14 CCNB1 CCR7 CCT3 CCT5 CCT7 CD24 CD38 CD3G CDA CDC20 CDCP1 CDH3 CDIN1 CDK16 CDKN1A CDKN2A CDKN3 CEACAM5 CENPN CFL1 CHRNA5 CKMT1B CKS2 CLCA2 CLEC7A CLIC3 CMKLR2 CNFN CNN2 COA6 COL17A1 COPS3 COPZ1 CRABP2 CRCT1 CSTA CTSC CXCL13 CXCL8 CYB5R1 CYP24A1 CYP7B1 DCUN1D5 DDX21 DEFB103A DEFB4A DEFB4B DESI2 DFFA DKC1 DLGAP5 DPAGT1 DSC2 DSG3 DUSP14 DUSP6 E2F4 E2F8 ECT2 EGR1 EIF2B2 EIF2S1 EIF4A1 EIF4EBP1 EIF6 ENO1 EOGT EPGN EREG ERI1 ERP27 ERRFI1 ESCO2 ETS2 EZR FABP5 FAM25G FARSB FCMR FERMT1 FGFBP1 FKBP11 FLVCR2 FOSL1 GBP6 GJB2 GJB6 GLIPR1 GLRX3 GMFG GOT2 GPATCH4 GPN1 GPR15 GPR15LG GPR183 GPX2 GRHL3 GSDMC GSTP1 H1-5 H2BC12 H2BC14 HBEGF HDAC1 HEPHL1 HIF1A HLA-DPB1 HOMER1 HOXC10 HPSE HRNR HSPA8 HSPB8 HSPH1 HYAL4 ICOS IDH3A IDH3G IFFO2 IFI27 IL1B IL1RN IL20 IL2RA IL36G IL36RN IL6 IL7R ISG20L2 IVL JPT1 JUNB JUP KCNJ15 KIF18A KIF20A KIF20B KIF23 KLK10 KLK13 KLK9 KPNA2 KRT14 KRT16 KRT17 KRT19 KRT5 KRT6A KRT6B KRT6C KRT80 KYNU LAMA3 LAMB3 LCE3A LCE3C LCE3D LCE3E LCLAT1 LCN2 LDHA LDLR LGALSL LMAN2 LTAP1 LYPD3 LYPD5 MACO1 MALL MALT1 MAPK6 MAPRE2 MAT2A MCL1 MCM8 MKI67 MMP1 MPZL2 MRPL51 MRPS15 MRPS27 MRRF MT1A MT1B MT1E MT2A MTIF2 MTMR2 MYC MYD88 MYO1B NAMPT NCAPG NCAPH NCOA7 NDC1 NDC80 NEDD1 NETO2 NIP7 NLGN4X NMU NOLC1 NOP10 NOP56 NOP58 NR4A1 NR4A2 NR4A3 NRG1 ODC1 OXSR1 P3H2 PAICS PAK1IP1 PAQR5 PDPN PDZK1IP1 PGAM1 PGK1 PI3 PIGW PIP5K1A PKM PLA2G4E PLAC8 PLAUR PLBD1 PLK1 PLK2 PLK4 PLRG1 PNO1 PNP POLR3G PPARD PPIF PPP1CA PPP4R1 PRC1 PRDM1 PRELID1 PRMT5 PRSS3 PSMA6 PSMD11 PSME3 PSMG1 PTBP1 PTGS2 PTP4A1 PTTG1 PUS7 PYGL RAB25 RAB5IF RAN RANBP1 RCAN1 RGS2 RHCG RIOK1 RND3 RPF2 RPTN RRM2 S100A12 S100A16 S100A2 S100A7 S100A7A S100A8 S100A9 SACK1A SAMD9 SDR9C7 SEC31A SEH1L SELE SELL SENP1 SERPINB1 SERPINB13 SERPINB2 SERPINB3 SERPINB4 SERPINB5 SFN SFXN1 SGK1 SH3BGRL3 SIK1 SLC16A1 SLC16A6 SLC2A1 SLC2A3 SLC35A4 SLC38A5 SLC3A2 SLC6A14 SLC7A1 SLC7A5 SLC7A8 SLPI SNRPD3 SPINK7 SPRR1A SPRR1B SPRR2A SPRR2B SPRR2D SPRR2E SPRR2F SPRR2G SPRR3 SQLE SRM ST7 STC1 STEAP4 STIL STK17A SULT2B1 TAGLN2 TCN1 TGIF2-RAB5IF THEM4 TIMM17A TIMP1 TMC5 TMEM40 TMEM45B TMPRSS11D TNC TNFRSF21 TNS4 TRMT112 TRMT6 TUBA4A TXNDC5 UBE2T UCHL3 UGDH UTP4 VRK2 VSNL1 WASHC5 WDR43 XPR1 YIF1B YOD1 ZC3H12A ZFP36 ZNF185 ZNF331 ZNF562

Column: pone.0232146.s008.xlsx-non_Responders-Symbol
Caption: lists of both downregulated and upregulated genes represented with Venn diagrams are presented in **S1 Appendix**  (XLSX)  Click here for additional data file
Genes (223): AADAC AADACL2 ACKR4 ADGRF4 ADNP2 AHNAK2 ALDH2 ALDH3A2 ALOX12 ALOX12B ALOXE3 ANXA9 AQP3 AQP9 ARHGAP29 AXIN2 BACH1 BAIAP2 BCHE BCL6 BNIPL BTBD3 CADM1 CADM3 CALCOCO1 CAMLG CCDC112 CCDC3 CD207 CDH12 CDHR1 CDON CENPP CES4A CHP2 CIRBP CLEC2A CLEC2B CSTPP1 CTDSPL CTNNBIP1 CYP3A5 DAPL1 DCT DEGS1 DENND2C DLG2 DNMBP DNPEP DOK4 EEF2K EFEMP1 EFHC2 EFNA3 EGLN3 EIF3F ELMOD1 ELOVL7 EPHA4 EPHB6 EPHX3 ETV3 EVI5 EXOC6B EXOSC7 EXPH5 FAABTP FAM171B FBXL3 FBXO27 FBXW7 FGFR2 FGFR3 FOXO1 GAN GATA3 GATM GDPD2 GIPC2 GNB4 GP1BB GRAMD2B GRK2 HLF HOPX IL1R2 IL1RAP IL37 INPP5A ITPRID2 KCTD2 KDM3A KLF4 KLF5 KPLCE KPRP KRT1 KRT13 KRT15 KRT2 KRT78 LCE1A LCE1B LCE1C LCE1F LCE2B LCE2C LCE2D LCE5A LCE6A LEPR LIPN LMO7 LONRF1 LRCH1 LRIG3 LSAMP LTBP1 LY6D LYPD6B MAF MAGI1 MAPK14 MCU MED4 MID2 MIOS MLANA MLF1 MPP7 MTMR3 NAA16 NIPAL1 NLRP10 NOL6 NOP53 NR1D2 NSG1 NUAK1 OSBPL6 OSR2 PAMR1 PARD6G PCIF1 PDK1 PDLIM2 PGAP1 PGAP4 PGLYRP3 PHAF1 PHGDH PIAS3 PLEKHA1 PLEKHA5 POC5 POF1B POU2F3 POU3F1 PPL PPME1 PPP1R14C PPP2R3A PRLR PROS1 PTGS1 PTPN13 PTPN3 RAB11FIP1 RAB12 RALGPS2 RANBP6 RARG RDH12 REEP4 RICTOR RMND5A ROBO1 SCARA3 SCCPDH SCEL SDC4 SERPINA12 SERPINB7 SGTB SLC16A10 SLC39A2 SLC7A2 SLURP1 SMAD1 SOCS5 SORBS3 SPAG16 SPPL3 SRGAP2 STS STXBP5 SUSD2 SVEP1 TCEAL8 TEF TET3 TGM3 THEM5 TLR3 TMEM255A TMEM50B TNFRSF19 TPRG1 TUFT1 TYRP1 UBL3 UGT3A2 VAV3 VPS53 WDR47 WNT16 WNT4 XG ZBTB5 ZC2HC1A ZC3H12C ZNF398 ZNF639

Column: pone.0232146.s008.xlsx-Common-Symbol
Caption: lists of both downregulated and upregulated genes represented with Venn diagrams are presented in **S1 Appendix**  (XLSX)  Click here for additional data file
Genes (5): IGFBP3 LCE2A NCCRP1 SERPINB8 WFDC5

Column: pone.0232146.s001.docx-0-Protein_name
Caption: of proteins contained in the main clusters of the PPI network is summarized in **S1 Table**  List of proteins contained in the most relevant clusters of the protein-protein interaction network of 114 downregulated differentially expressed genes in post-treatment versus pre-treatment actinic keratosis samples.(DOCX)  Click here for additional data file
Genes (48): CASP14 CLEC7A CNFN CRCT1 CSTA CXCL8 DEFB103A DEFB4A DEFB4B EREG FABP5 GGH GRHL3 HPSE HRNR IGFBP3 IL1RAP IL1RN IL36B IL36G IL36RN IVL KPRP KRT14 LCE1A LCE1F LCE2A LCE2B LCE2C LCE2D LCE3D LCE3E LCE6A MYD88 PI3 PRSS3 S100A12 S100A2 SERPINB2 SERPINB3 SLPI SPRR2B SPRR2D SPRR2E SPRR2F SPRR2G SPRR3 TCN1
